Paper: PMC12626542
Source: Rummagene, which extracts columns of genes from supplementary tables. Genes are given as human symbols even where the study used another organism, and not in the table's order.

Column: js9-111-8402.nxml-Table_1-FABP_Name
Genes (10): FABP7 FABP2 FABP1 FABP5 FABP6 FABP12 PMP2 FABP3 FABP4 FABP9

Column: js9-111-8402.nxml-Table_2-FABP_name
Genes (9): FABP5 FABP12 FABP2 FABP9 FABP4 FABP7 PMP2 FABP1 FABP6
